Source: Rummagene, which extracts columns of genes from supplementary tables. Genes are given as human symbols even where the study used another organism, and not in the table's order.

Genes (2386): A4GALT, AASDHPPT, ABCA3, ABCA5, ABCC1, ABCC4, ABCD3, ABHD18, ABHD3, ABHD6, ABI1, ABL1, ABL2, ABLIM1, ABR, ABRACL, ABTB2, ACAA2, ACACA, ACACB, ACE, ACER2, ACKR3, ACOX3, ACP1, ACTL6A, ACTN1, ACYP2, ADAM15, ADAM17, ADAM19, ADAMTS6, ADAMTS7, ADAMTS9, ADAMTSL1, ADAR, ADARB1, ADAT2, ADCY1, ADCY4, ADD1, ADGRA2, ADGRA3, ADGRB3, ADGRG6, ADGRL1, ADGRL4, ADIPOR2, ADM, ADRB1, AEBP2, AFAP1L1, AFAP1L2, AFTPH, AGA, AGFG1, AGFG2, AGO2, AGO4, AGPAT1, AGPAT5, AGPS, AGRN, AGTPBP1, AHCY, AIDA, AIF1L, AIG1, AK9, AKAP10, AKAP11, AKAP12, AKR1B1, ALDH1A1, ALDH2, ALDH6A1, ALDH9A1, ALG13, ALG3, ALPK1, ALS2, AMD1, AMFR, AMN1, AMPD2, ANAPC5, ANGEL1, ANGPTL2, ANKAR, ANKFY1, ANKH, ANKRD12, ANKRD13A, ANKRD13C, ANKRD28, ANKRD33B, ANKRD36, ANKRD36C, ANKRD6, ANO6, ANTXR2, ANXA4, AOPEP, AP1G2, AP2A2, AP3M2, APAF1, APBA2, APBB2, APCDD1, APEX1, APLF, APLNR, APLP1, APOA1, APOD, APOLD1, APPBP2, APPL2, APRT, AQP1, ARAP1, ARAP3, ARB2A, ARCN1, ARFGEF2, ARHGAP12, ARHGAP17, ARHGAP21, ARHGAP26, ARHGAP27, ARHGAP31, ARHGAP35, ARHGAP4, ARHGAP5, ARHGAP6, ARHGDIA, ARHGDIB, ARHGEF11, ARHGEF17, ARHGEF2, ARHGEF26, ARHGEF28, ARHGEF37, ARID5B, ARK2C, ARL15, ARL17B, ARL2BP, ARL4A, ARL4C, ARL5A, ARL6IP5, ARMCX2, ARMCX4, ARMH3, ARPC1B, ARSJ, ASCC1, ASCC3, ASH2L, ASRGL1, ASS1, ASXL2, ATAD1, ATF3, ATF5, ATF6B, ATF7IP, ATG10, ATG16L2, ATG2B, ATL3, ATM, ATN1, ATOSA, ATP11C, ATP13A2, ATP13A3, ATP1A1, ATP2A3, ATP2B1, ATP2B4, ATP5MF, ATP5PD, ATP6AP1, ATP6AP2, ATP6V0A1, ATP6V0A2, ATP6V1C1, ATP6V1H, ATP8A1, ATP8B1, ATP8B2, ATP9B, ATR, ATRN, ATXN1, ATXN7L1, AUH, AVL9, AZIN1, B3GNT2, B4GALT5, BAALC, BABAM2, BACE2, BACH2, BAHCC1, BANF1, BBC3, BCAP29, BCAS3, BCAT1, BCKDHB, BCL2, BCL2L13, BCL2L14, BCL6B, BCL7A, BCORL1, BCR, BHLHE40, BICRAL, BID, BIN1, BIRC3, BLTP1, BLTP2, BMF, BMP1, BMP2K, BMPER, BMX, BNIP3, BOD1, BOK, BORCS5, BRMS1L, BST2, BTBD19, BTBD3, BTBD6, BTBD7, BTBD8, BTBD9, BTNL9, BTRC, C11orf96, C14orf132, C1GALT1, C1QBP, C1QTNF6, C1RL, C1orf115, C2CD3, C2CD5, C6orf89, C7, C8orf33, CA2, CA4, CA5B, CA8, CACHD1, CACNA2D1, CADM1, CALCOCO1, CALU, CAMK1D, CAMK2D, CAMSAP2, CAND1, CAPRIN2, CARD8, CARF, CARMIL1, CASD1, CASK, CASKIN2, CASP2, CASP3, CASP4, CASP6, CASP7, CAVIN2, CAVIN3, CBFA2T2, CBL, CBR4, CBX6, CC2D2B, CCDC14, CCDC146, CCDC149, CCDC171, CCDC191, CCDC6, CCDC60, CCDC68, CCDC7, CCDC71L, CCDC85A, CCDC85C, CCDC88A, CCDC88C, CCDC91, CCDC92, CCDC93, CCL2, CCM2L, CCND1, CCND3, CCNT2, CCNYL1, CCPG1, CCSER2, CD151, CD276, CD300LG, CD320, CD36, CD44, CD47, CD55, CD58, CD69, CD82, CD83, CD9, CD99L2, CDC14B, CDC16, CDC25B, CDC42BPA, CDC42EP3, CDC42EP5, CDC50A, CDC73, CDCA7L, CDH13, CDHR3, CDIN1, CDK13, CDK14, CDK19, CDK4, CDK5RAP3, CDK6, CDKL1, CDR2, CDYL2, CEBPD, CENATAC, CENPC, CENPX, CEP112, CEP131, CEP135, CEP162, CEP192, CEP350, CEP68, CEP97, CEPT1, CERS6, CERT1, CETP, CFAP20, CFAP36, CFAP410, CFH, CGNL1, CHD3, CHD6, CHD7, CHIC1, CHKA, CHL1, CHLSN, CHM, CHPF2, CHRM3, CHST1, CHST15, CHST3, CHST7, CHSY3, CIRBP, CKAP4, CKB, CKLF, CLCN5, CLEC16A, CLEC1A, CLEC2B, CLEC2D, CLEC3B, CLGN, CLIC3, CLVS1, CMTM3, CMTM6, CMTM8, CNIH1, CNN2, CNNM2, CNOT10, CNOT12, CNOT6L, CNOT9, CNST, CNTLN, CNTNAP3, CNTNAP3B, CNTRL, COA1, COA3, COA6, COBLL1, COG3, COL12A1, COL15A1, COL18A1, COL1A2, COL21A1, COL23A1, COL25A1, COL5A1, COL6A1, COL9A3, COLGALT1, COPRS, CORO1C, CORO2B, COTL1, COX17, CPAMD8, CPEB3, CPLANE1, CPNE5, CPNE8, CPXM1, CRBN, CREB5, CRELD1, CREM, CRIM1, CRIP1, CRK, CRMP1, CRYBG1, CRYBG3, CSAD, CSPP1, CSTPP1, CTDSPL, CTHRC1, CTIF, CTNNAL1, CTNNBIP1, CTPS2, CTSB, CTSC, CTSF, CTSH, CTSO, CTSZ, CTTNBP2NL, CUBN, CUEDC1, CUL4B, CX3CL1, CXCL12, CXCR4, CXXC5, CYB561, CYB5R3, CYC1, CYP26B1, CYP2R1, CYRIA, CYSTM1, CYTH3, DAAM1, DAB1, DAB2IP, DAG1, DAPK1, DAPK2, DAPK3, DARS1, DCAF6, DCBLD1, DCHS1, DCUN1D1, DDHD1, DDT, DDX24, DDX60L, DECR1, DENND11, DENND1A, DENND1B, DENND2B, DENND3, DENND4B, DENND4C, DENND6A, DEPP1, DGKD, DGKI, DGLUCY, DHH, DHRS7B, DHRSX, DHX32, DIAPH1, DIAPH2, DICER1, DIP2A, DIP2B, DIP2C, DIPK2B, DISC1, DIXDC1, DKK2, DLG1, DLGAP1, DLGAP4, DLL4, DMXL1, DNAAF9, DNAH14, DNAJC10, DNAJC13, DNAJC16, DNAJC24, DNAJC3, DNAJC5, DNASE1, DNASE1L1, DNMT3A, DOCK6, DOK6, DOP1A, DPEP1, DPH6, DPM3, DPP8, DPY19L1, DPY19L3, DPY19L4, DPYD, DPYSL3, DRC11, DSP, DST, DSTYK, DTL, DTWD2, DUSP16, DUSP18, DUSP23, DUSP4, DYNLT3, DYSF, E2F3, E2F5, EBF1, EBNA1BP2, EBPL, ECHS1, EDEM2, EDEM3, EDIL3, EDN1, EDNRB, EEA1, EEF2K, EEPD1, EFCAB11, EFCAB13, EFCAB14, EFCC1, EFEMP2, EFHC1, EFNB1, EFNB2, EGFLAM, EHBP1, EHBP1L1, EHD4, EIF2AK3, EIF2AK4, EIF2B3, EIF3G, EIF5A, ELF1, ELK4, ELMOD1, ELMOD2, ELN, ELOVL1, ELOVL5, ELP4, EMC10, EML1, EML3, EML4, EMP1, EMP2, EMP3, ENPP2, ENPP4, ENTPD1, ENTPD4, ENTREP2, EP400, EPB41, EPB41L4A, EPHA4, EPHA7, EPM2AIP1, EPS15L1, EPS8, EPS8L1, ERC1, ERCC6, ERCC6L2, ERG28, ERGIC1, ERLEC1, ERLIN1, ERO1A, ERP44, ERRFI1, ESM1, EVA1B, EVA1C, EVC2, EVI5, EVL, EXD3, EXOC1, EXOC2, EXOC6, EXOC6B, EXT2, EYS, EZH1, F11R, F2R, F2RL1, FABP5, FADS2, FAF1, FAM114A1, FAM114A2, FAM120B, FAM124B, FAM135A, FAM13C, FAM149B1, FAM167B, FAM168A, FAM171A1, FAM174B, FAM193B, FAM20B, FAM20C, FAM219A, FAM241A, FAM3C, FAM89A, FAM89B, FAM91A1, FANCL, FAR1, FAR2, FARP2, FASN, FAT4, FBH1, FBL, FBLIM1, FBLN1, FBLN2, FBLN5, FBN1, FBN2, FBXL17, FBXL2, FBXL20, FBXL5, FBXO33, FBXO38, FBXO42, FBXW11, FBXW2, FBXW4, FCHO2, FCHSD2, FCSK, FDFT1, FECH, FES, FEZ2, FGD4, FGD5, FGF12, FGF13, FGF18, FGFR3, FGGY, FGR, FHIP2A, FHIT, FHL2, FHL3, FILIP1, FILIP1L, FKBP2, FKBP9, FKTN, FLNA, FLOT1, FLOT2, FMNL3, FNBP1, FNDC3B, FNIP2, FOCAD, FOS, FOSB, FOSL2, FOXJ3, FOXO1, FOXO3, FRAS1, FRMD4B, FRY, FSD1L, FSTL1, FTO, FURIN, FUT8, FUT9, FXYD5, FZD4, FZD6, G3BP1, GAA, GAB1, GAB2, GABARAPL1, GADD45A, GADD45B, GADD45GIP1, GALC, GALNT1, GALNT10, GALNT2, GANC, GART, GAS2L1, GAS2L3, GAS6, GASK1B, GATA6, GBF1, GBP2, GBP3, GCA, GCHFR, GCLC, GCNT1, GCNT2, GDAP1, GDPD5, GEN1, GET1, GFM1, GFOD1, GFOD2, GFPT1, GHR, GINM1, GIPC2, GIT1, GIT2, GJA1, GJA4, GJA5, GKAP1, GLG1, GLIPR2, GLT8D1, GLUL, GMDS, GMFG, GNA12, GNA13, GNA14, GNB4, GNG2, GNL3, GNPTAB, GOLGA1, GOLGA3, GOLGA8A, GOLGB1, GOLIM4, GOLM2, GPATCH2L, GPATCH8, GPD1L, GPD2, GPER1, GPIHBP1, GPR107, GPR137C, GPR173, GPRC5B, GPRIN3, GPX3, GRAMD1C, GRAP, GRB10, GRIA2, GRINA, GRIPAP1, GRK3, GRK5, GRPEL2, GSAP, GSN, GTF3C3, GTPBP2, GULP1, GXYLT1, GYPC, HABP4, HACD3, HACE1, HAGH, HAPLN1, HBS1L, HDAC8, HDLBP, HEATR5B, HECTD4, HEG1, HEPH, HERC1, HERC2, HES4, HES5, HEY1, HEY2, HGSNAT, HHAT, HHEX, HIBADH, HIC1, HIF3A, HIKESHI, HINT3, HIP1R, HLA-F, HMCN1, HMG20A, HMGA1, HMGCR, HMGCS1, HMOX2, HNRNPA1L3, HNRNPAB, HOPX, HOXA3, HOXB3, HPGD, HS6ST1, HSD17B12, HSPA12B, HSPB8, HTRA1, HYOU1, IBTK, ICA1, ICE2, ID1, ID2, IDS, IFI27, IFI27L2, IFI44, IFI6, IFIH1, IFNAR1, IGBP1, IGDCC3, IGF2R, IGFBP3, IGFBP7, IKBKB, IL11RA, IL13RA1, IL17RA, IL17RD, IL1R1, IL20RB, IL32, IL33, ILK, IMMP2L, IMPDH2, INPP4B, INPP5D, INPP5K, INPPL1, INSIG1, INSR, INSYN2A, INTS1, INTS10, INVS, IPO11, IPO8, IPO9, IQCJ-SCHIP1, IQCK, IQGAP2, IRAK3, IREB2, IRF2BPL, ISLR2, ISOC1, ISYNA1, ITCH, ITFG1, ITGA1, ITGA2, ITGA5, ITGA9, ITGAV, ITGB4, ITM2C, ITPA, ITPK1, ITPKB, ITPR1, ITPR2, ITPR3, ITPRID2, ITPRIP, JAG1, JAG2, JAM2, JARID2, JAZF1, JMY, JOSD1, KALRN, KANSL3, KAT6B, KAZALD1, KAZN, KBTBD11, KBTBD2, KCNJ2, KCNN2, KCNN3, KCTD10, KCTD12, KCTD13, KCTD9, KDM2B, KDM4C, KDM6A, KIAA0040, KIAA0319L, KIAA0753, KIAA1549, KIAA1671, KIDINS220, KIF16B, KIF26A, KIF26B, KIF3A, KIFAP3, KIT, KITLG, KL, KLF12, KLF7, KLF8, KLHDC1, KLHDC4, KLHL2, KLHL4, KLHL42, KLRD1, KMT2A, KNOP1, KRCC1, KRT18, KRT8, L3MBTL3, LAMA5, LAMB1, LAMB2, LAMC1, LAMP2, LANCL1, LAPTM4B, LASP1, LAYN, LBH, LCLAT1, LCOR, LCP2, LDLRAD3, LDLRAD4, LDLRAP1, LEF1, LGALS9, LHFPL6, LHX6, LIMA1, LIMCH1, LIMK2, LIMS2, LIPA, LIPG, LMBRD1, LMF1, LMNA, LMO7, LNPEP, LNPK, LONP2, LONRF1, LOXL2, LPCAT2, LPGAT1, LRATD1, LRBA, LRCH1, LRCH2, LRCH3, LRIG1, LRIG2, LRIG3, LRP10, LRP12, LRP6, LRRC28, LRRC32, LRRC36, LRRC37A3, LRRC37B, LRRC3B, LRRC49, LSAMP, LSM5, LSM6, LSM7, LSS, LTA4H, LTBP1, LTBP3, LTBP4, LTC4S, LURAP1L, LXN, LY6E, LYAR, LYPD2, LYPLAL1, LYSMD2, LYST, LYVE1, MADCAM1, MADD, MAF, MAFB, MAFK, MAGEH1, MAGI2, MAK, MALT1, MAMLD1, MAN1A2, MAN1B1, MAN1C1, MANF, MANSC1, MAOA, MAP1B, MAP1LC3A, MAP2, MAP2K4, MAP2K5, MAP3K11, MAP3K13, MAP3K14, MAP3K2, MAP3K7, MAP3K7CL, MAP4K3, MAPK11, MAPK14, MAPK6, MAPK8, MAPK9, MAPKAP1, MAPKAPK5, MAPKBP1, MAST4, MBTD1, MBTPS1, MBTPS2, MCAM, MCC, MCCC2, MCF2L, MCPH1, MCTP1, MCU, MCUB, MDFI, MDH2, MDM4, MECP2, MED14, MED23, MEGF6, MEIS1, MEIS2, MERTK, MET, METTL15, METTL26, METTL4, MEX3C, MFAP3, MFN1, MFSD11, MFSD6, MFSD8, MGA, MGAT1, MGAT4B, MGMT, MGP, MIA2, MIB1, MICU3, MID1, MID1IP1, MID2, MIER1, MIGA1, MINDY1, MINK1, MIPEP, MKNK1, MLEC, MLLT1, MLLT3, MLLT6, MMD, MMP14, MMP15, MMP16, MMP2, MMP24OS, MMP28, MMRN2, MMS19, MOB1B, MON2, MOSPD2, MPHOSPH9, MPLKIP, MPP1, MPPED2, MPZL1, MRAP2, MRC1, MRC2, MRPL11, MRPL13, MRPL15, MRPL16, MRPL17, MRPL22, MRPL32, MRPL52, MRPS21, MRPS34, MRPS7, MRPS9, MRTFB, MRTO4, MSH3, MSI2, MSL1, MSL3, MSMO1, MSRB3, MSX1, MT2A, MTA3, MTERF1, MTHFD1L, MTHFD2L, MTHFR, MTM1, MTMR12, MTMR6, MTR, MTRF1L, MTURN, MTUS1, MTX2, MVB12B, MVD, MXRA7, MYC, MYCBP2, MYEF2, MYL9, MYLK, MYO1B, MYO1C, MYO1D, MYO1E, MYO5C, MYO9A, MYO9B, MYOF, N4BP1, N4BP2, N4BP2L1, N4BP3, NAA10, NAALADL2, NAB1, NACC2, NAGK, NALF1, NAPEPLD, NAPG, NAV1, NAV2, NAV3, NBEA, NBEAL1, NBEAL2, NBPF11, NCALD, NCK1, NCKAP1, NCLN, NCOA2, NCOA7, NCSTN, NDFIP1, NDFIP2, NDRG1, NDRG2, NDST1, NDUFA2, NDUFA6, NDUFA8, NDUFB1, NEIL1, NEIL2, NEK11, NEK7, NES, NET1, NEURL1B, NFE2L1, NFKB2, NFKBIA, NFKBIZ, NFXL1, NGLY1, NHLRC3, NHP2, NHSL1, NHSL2, NIBAN1, NICOL1, NID1, NID2, NIFK, NIN, NINL, NIPAL2, NIPAL3, NISCH, NKAIN2, NLGN4X, NLGN4Y, NLK, NLRC5, NLRP1, NME1, NOB1, NOC3L, NOD1, NOL4L, NOMO1, NOMO2, NOP10, NOP56, NOS3, NOSTRIN, NOTCH1, NOTCH3, NOTCH4, NOVA1, NOX4, NPAS2, NPAT, NPDC1, NPEPPS, NPIPB4, NPLOC4, NPNT, NPR3, NPTN, NR2C2, NR2F2, NR3C1, NR3C2, NR4A2, NR5A2, NRARP, NRG3, NRN1, NRP2, NSA2, NSD1, NSD2, NSG1, NSUN6, NT5C3B, NT5DC2, NT5E, NTHL1, NTNG1, NUAK1, NUAK2, NUCB1, NUDT14, NUDT3, NUDT4, NUMA1, NUP214, NUP35, NYNRIN, OAZ2, OBI1, OCIAD2, ODC1, ODF2L, OFD1, OGT, OOEP, OPA1, OPTN, ORAI1, ORC4, ORC5, ORMDL1, OSBPL10, OSGEP, OSMR, OSTM1, OTUD4, OXNAD1, PA2G4, PABIR3, PACS2, PACSIN2, PALD1, PALLD, PALMD, PAM, PAN3, PANK3, PAPSS1, PARG, PARN, PARP12, PARP6, PARVA, PATJ, PAWR, PAXX, PBDC1, PBRM1, PBX1, PBX2, PCBP4, PCCA, PCDH1, PCDH12, PCDH9, PCM1, PCMTD1, PCNX1, PCNX2, PCNX3, PCSK5, PCSK6, PCTP, PDCD4, PDCD6IP, PDE10A, PDE3A, PDE4D, PDE6G, PDGFB, PDGFD, PDIA4, PDK3, PDLIM1, PDLIM4, PDLIM5, PDLIM7, PDPR, PDRG1, PDXDC1, PEBP1, PELI1, PELI2, PEX3, PGAP1, PGAP6, PGCKA1, PGF, PGGHG, PGRMC2, PHACTR4, PHB1, PHC1, PHC3, PHGDH, PHKA2, PHKB, PHLDA1, PHLDB1, PHLDB2, PHTF1, PIAS1, PIBF1, PIEZO2, PIGL, PIGN, PIGT, PIK3C2B, PIK3CB, PIK3CG, PIK3IP1, PIK3R1, PIK3R3, PIKFYVE, PIM3, PINK1, PIP4K2B, PIP5K1B, PIP5K1C, PIR, PITPNC1, PKD1, PKIG, PKN3, PLA2G4C, PLAC9, PLAG1, PLAGL1, PLAT, PLCB1, PLCB2, PLCB4, PLCG1, PLCG2, PLCL1, PLCL2, PLD1, PLD3, PLEC, PLEKHA1, PLEKHA2, PLEKHB1, PLEKHB2, PLEKHG2, PLEKHG5, PLEKHM3, PLLP, PLOD1, PLOD2, PLOD3, PLPP1, PLS3, PLSCR4, PLTP, PLXDC2, PLXNA2, PLXNB2, PLXND1, PMEPA1, PMM2, PMPCB, PMS1, PNMA1, PNP, PODXL, POFUT1, POLK, POLR1H, POLR2F, POSTN, PPA1, PPARGC1A, PPFIA1, PPHLN1, PPIC, PPIE, PPIP5K2, PPM1H, PPM1L, PPP1CB, PPP1R10, PPP1R14B, PPP1R15B, PPP1R16B, PPP1R21, PPP1R9A, PPP1R9B, PPP2R1B, PPP2R3A, PPP3CB, PPP6R2, PPWD1, PRDM1, PRDM16, PRDM5, PRDX4, PREX1, PREX2, PRICKLE1, PRIM2, PRIMPOL, PRKAA1, PRKACB, PRKAR2B, PRKD1, PRKN, PRKX, PRMT2, PRMT3, PRND, PRNP, PROCR, PROS1, PROSER1, PROSER2, PRPF40B, PRR14L, PRR5L, PRR7, PRRG3, PRSS23, PRSS51, PRX, PRXL2C, PSD3, PSIP1, PSMB6, PSMB8, PSME2, PSPC1, PTAR1, PTEN, PTGFRN, PTGIS, PTGR3, PTK7, PTP4A2, PTP4A3, PTPN14, PTPN4, PTPRD, PTPRE, PTPRJ, PTPRK, PTPRN2, PTPRR, PTRHD1, PUDP, PURG, PUS7, PWWP2B, PXDC1, QPCT, QSER1, QSOX1, QTMAN, R3HDM1, R3HDM2, RAB11FIP2, RAB11FIP3, RAB22A, RAB27A, RAB28, RAB30, RAB3GAP1, RAB5B, RABEP1, RABGAP1, RAI2, RALGAPA1, RALGAPB, RALGDS, RALGPS2, RAMP3, RANBP17, RANGAP1, RAP2B, RAPGEF1, RAPGEF3, RAPGEF4, RAPH1, RARB, RARRES1, RASA1, RASA2, RASGRF2, RASSF1, RASSF2, RASSF3, RASSF4, RASSF8, RASSF9, RAVER2, RB1CC1, RBBP8, RBL2, RBM12B, RBM5, RBMS3, RC3H2, RCC1, RCN2, RCOR1, RCOR3, RCSD1, REEP1, RELB, RELCH, RELL1, REPS2, RESF1, RFC3, RFK, RFTN1, RFTN2, RFXANK, RGCC, RGL1, RGMB, RGS3, RGS6, RHBDD1, RHBDF2, RHEB, RHOBTB1, RICTOR, RIF1, RIMKLB, RIN3, RNF121, RNF14, RNF144A, RNF144B, RNF145, RNF2, RNF213, RNF220, RNF24, RNF8, RNLS, RNPC3, RNPEPL1, ROBO1, ROBO2, ROBO3, ROR1, RP1, RPAP2, RPF2, RPGR, RPIA, RPL22L1, RPRD2, RPS19BP1, RPS6KA1, RPS6KA5, RRAGA, RRAGB, RRAS, RSL1D1, RSPRY1, RSRC1, RSU1, RTKN, RTTN, RUFY3, RUNX1T1, RUSC2, S100A13, S100A4, S100PBP, S1PR4, SACM1L, SAMD12, SAMD14, SAMD5, SAMD9L, SAMM50, SAMSN1, SANBR, SC5D, SCAF8, SCAMP2, SCAPER, SCFD1, SCGB3A1, SCLT1, SCML1, SCN3B, SCN8A, SCN9A, SDC3, SDCCAG8, SDF4, SDHB, SEC11C, SEC22A, SEC23A, SEC24A, SEC24B, SEC24C, SEC24D, SEC31A, SEC63, SECISBP2L, SEL1L, SEL1L3, SELENOH, SELENOM, SEMA3F, SEMA3G, SEMA6A, SEMA6B, SEMA6C, SEMA6D, SENP2, SENP6, SENP7, SERINC1, SERINC3, SERINC5, SERPINE1, SERPINE2, SERPING1, SESTD1, SETBP1, SF3B5, SFMBT2, SFR1, SFT2D1, SFT2D2, SFXN5, SGCE, SGIP1, SGK1, SGPL1, SGSH, SH2B3, SH2D4A, SH3BGRL2, SH3BP4, SH3GLB1, SH3KBP1, SH3PXD2B, SH3RF1, SH3TC1, SHC2, SHE, SHPRH, SHROOM1, SHROOM4, SIDT1, SIL1, SIPA1L2, SIPA1L3, SIRAL2, SIRT5, SKI, SKIL, SLC10A7, SLC12A2, SLC12A6, SLC16A1, SLC16A2, SLC16A3, SLC18B1, SLC1A4, SLC22A10, SLC25A13, SLC25A16, SLC25A46, SLC25A53, SLC26A2, SLC29A1, SLC2A6, SLC30A6, SLC30A7, SLC30A9, SLC35B3, SLC35F3, SLC35F5, SLC35G2, SLC36A4, SLC37A3, SLC38A10, SLC38A2, SLC38A9, SLC39A10, SLC39A11, SLC39A14, SLC39A7, SLC39A8, SLC39A9, SLC40A1, SLC43A2, SLC44A1, SLC45A4, SLC48A1, SLC4A7, SLC50A1, SLC5A4, SLC60A1, SLC6A6, SLC7A1, SLC7A7, SLC8A1, SLC9A9, SLC9D1, SLFN5, SLIRP, SLK, SLX4IP, SMAD1, SMAD2, SMAD3, SMAD4, SMAD6, SMAD7, SMAD9, SMAGP, SMAP1, SMARCA2, SMC5, SMC6, SMCHD1, SMCO4, SMDT1, SMG6, SMG7, SMIM14, SMURF1, SMYD2, SNCAIP, SNN, SNRNP40, SNRPA1, SNRPD1, SNRPE, SNRPF, SNTB1, SNX12, SNX13, SNX14, SNX18, SNX27, SNX29, SOAT1, SOCS3, SOCS5, SORBS2, SORT1, SOX11, SOX13, SOX17, SOX5, SOX6, SPAG1, SPARCL1, SPAST, SPATA6, SPATS2L, SPECC1, SPEF2, SPIDR, SPIN1, SPOPL, SPPL2A, SPRED1, SPRED2, SPRY1, SPRY4, SPTLC3, SRD5A3, SREBF2, SREK1IP1, SRGAP2, SRGN, SRM, SS18, SSBP2, SSBP4, SSTR1, SSUH2, ST3GAL2, ST3GAL4, ST3GAL6, ST6GAL1, ST6GALNAC3, ST7, ST7L, ST8SIA6, STAB1, STAM2, STAP2, STARD4, STAT6, STAU2, STEAP1B, STIM1, STK10, STK17B, STK38L, STK39, STN1, STOM, STOML2, STOX2, STPG2, STRN, STRN4, STS, STX6, STX7, STX8, STXBP5, STXBP6, STYX, SUFU, SUGP2, SULF1, SULF2, SULT1B1, SULT1E1, SUMF1, SUN2, SUPT20H, SUPT3H, SUPT4H1, SV2B, SWAP70, SYCP2L, SYNE1, SYNJ1, SYNJ2, SYNPO, SYT1, SYT11, TAB3, TACC1, TACC2, TAF1, TAF15, TAF1C, TAFA2, TALDO1, TAMM41, TANC2, TANK, TAOK1, TAOK2, TAP1, TAPBP, TARBP1, TASOR, TBC1D1, TBC1D17, TBC1D19, TBC1D22A, TBC1D22B, TBC1D23, TBC1D2B, TBC1D32, TBC1D9, TBCD, TBCK, TBL1X, TCEAL3, TCF7L1, TCF7L2, TCHP, TCIRG1, TCTN3, TDP1, TDRD10, TDRD3, TDRP, TECPR2, TENT2, TERF2IP, TES, TFAM, TFB1M, TFPI, TGFB2, TGFBR3, TGM2, TGOLN2, THADA, THBD, THOC6, THOC7, THSD1, THSD4, THSD7A, THSD7B, THY1, TIA1, TIAM1, TIAM2, TIMM13, TIMM22, TIMP2, TIPE1, TKT, TLE3, TLE4, TLK1, TLK2, TLN2, TLNRD1, TM2D2, TM2D3, TM4SF18, TM6SF1, TM7SF3, TM9SF4, TMBIM1, TMC7, TMED7-TICAM2, TMEM100, TMEM106B, TMEM117, TMEM126B, TMEM131L, TMEM132A, TMEM135, TMEM161B, TMEM168, TMEM175, TMEM176B, TMEM178A, TMEM181, TMEM184B, TMEM245, TMEM248, TMEM256, TMEM260, TMEM37, TMEM38A, TMEM44, TMEM47, TMEM64, TMEM87B, TMEM88, TMEM9B, TMF1, TMTC3, TMX3, TMX4, TNFAIP1, TNFAIP3, TNFAIP8, TNFRSF11A, TNFRSF19, TNFRSF1A, TNFRSF1B, TNFRSF25, TNFRSF4, TNFSF10, TNFSF9, TNIP2, TNK2, TNKS, TNKS2, TNRC18, TNRC6A, TNRC6C, TNS2, TNS3, TOB1, TOM1L2, TOMM22, TOP2B, TOP6BL, TOX2, TP53, TP53BP1, TP53I11, TP53I3, TPM2, TPP1, TPRKB, TPST2, TPTEP2-CSNK1E, TRAF3, TRAF4, TRAF6, TRAF7, TRAK1, TRAM2, TRAPPC10, TRAPPC12, TRAPPC6A, TRAPPC9, TRDMT1, TRH, TRIM2, TRIM33, TRIM38, TRIM44, TRIM47, TRIM56, TRIM66, TRIP12, TRIQK, TRMT10B, TRMT44, TRMT9B, TRPC1, TRPC4AP, TSC2, TSC22D3, TSC22D4, TSHZ1, TSN, TSPAN11, TSPAN13, TSPAN15, TSPAN2, TSPAN3, TSPAN4, TSPAN5, TSPAN7, TSPAN9, TSPO, TTC13, TTC14, TTC17, TTC23, TTC3, TTC7B, TTL, TTLL5, TTN, TTYH3, TUBA4A, TUBB2A, TUBB2B, TUBE1, TULP4, TXNDC17, TXNIP, TYRO3, UBAP2, UBE2J1, UBE2Z, UBE3B, UBLCP1, UBP1, UBR3, UBXN2B, UCHL1, UFC1, UGGT1, UGGT2, UHRF2, ULK1, ULK2, ULK4, UMAD1, UNC50, UNC5B, UNK, UNKL, UPB1, UPF3A, UQCC2, URB1, USHBP1, USO1, USP12, USP24, USP25, USP31, USP33, USP48, USP53, USP54, UTP18, UTY, UXS1, VAMP7, VAMP8, VANGL1, VAPB, VASH1, VBP1, VEGFC, VOPP1, VPS13A, VPS13D, VPS36, VPS37A, VPS39, VPS41, VPS45, VPS50, VPS54, VRK1, VSIG10, VSIR, VTI1A, VWA1, WAPL, WASHC3, WBP1L, WDFY1, WDFY3, WDPCP, WDR11, WDR27, WDR35, WDR37, WDR44, WDR59, WDR7, WDR70, WDR82, WDSUB1, WDTC1, WFS1, WLS, WNK1, WSB2, WWC2, WWC3, WWP2, XIAP, XKR6, XPA, XPNPEP1, XPO6, XPO7, XPR1, XRCC4, YAP1, YBX3, YEATS2, YIPF5, YPEL3, YPEL5, YTHDC2, ZBTB16, ZBTB37, ZBTB38, ZBTB41, ZBTB43, ZBTB44, ZC2HC1A, ZC3H12C, ZC3H6, ZC3H7B, ZC3HAV1, ZCCHC14, ZCRB1, ZDHHC13, ZDHHC14, ZDHHC17, ZDHHC2, ZDHHC20, ZDHHC21, ZDHHC3, ZDHHC9, ZEB2, ZFAND2B, ZFAND5, ZFP36L2, ZFTA, ZFX, ZFYVE16, ZHX2, ZKSCAN1, ZMAT1, ZMIZ2, ZMYM4, ZMYND11, ZMYND8, ZNF117, ZNF148, ZNF217, ZNF224, ZNF251, ZNF276, ZNF280D, ZNF331, ZNF337, ZNF33A, ZNF347, ZNF395, ZNF407, ZNF423, ZNF43, ZNF432, ZNF462, ZNF467, ZNF516, ZNF524, ZNF528, ZNF529, ZNF532, ZNF561, ZNF568, ZNF592, ZNF596, ZNF608, ZNF609, ZNF618, ZNF644, ZNF678, ZNF680, ZNF71, ZNF718, ZNF736, ZNF740, ZNF761, ZNF780B, ZNF827, ZNF91, ZNG1B, ZRANB2, ZRSR2, ZSCAN30, ZSWIM4, ZSWIM8, ZXDC, ZYX, ZZEF1
Column: 41556_2022_1064_MOESM4_ESM.xlsx-12_DEGs_in_arterial_clusters-gene

Genes (77): ACTA2, AHSP, AIF1, ALAS2, ALK, ARHGAP18, ASCL1, BLVRB, CAVIN2, CCBE1, CCL3, CCL4, CD74, CD93, CDH11, CDH19, CDH5, CDH6, CLDN5, CLEC1B, COL1A1, COL1A2, COL3A1, COL6A3, CPM, CTNND2, DCDC2, DCN, EPCAM, FERMT3, FLT1, FOXJ1, FREM2, GP9, GRIK2, GYPA, GYPB, HAND2, HBB, HBM, HBZ, HEMGN, HLA-DRA, ITGA2B, KRT19, KYNU, LMO7, MCTP1, MDGA2, MKI67, NRXN1, PDGFRB, PECAM1, PF4, PHOX2B, PPP1R9A, PRKCH, PROX1, PSTPIP2, PTPRC, RAPGEF5, RBM47, RGS10, RGS18, RSPO2, S100B, SHANK2, SLC25A37, SORCS1, SOX2, SOX9, SRGN, TSHZ2, TUBB1, UNC5C, VWF, WT1
Column: 41556_2022_1064_MOESM4_ESM.xlsx-13_Extended_Data_Fig_2-Unnamed_1

Genes (169): ACOXL, ACTG2, ADAMTSL1, ADH1B, ADM, AGR2, ANOS1, ANXA1, AP2S1, AQP4, AQP9, ASPM, ASPN, ATP5PD, BIRC5, C1QC, CA4, CA8, CADM1, CAMK4, CCL2, CCL3L1, CCL4L2, CCN2, CCR7, CCSER1, CD247, CD79B, CDH19, CENPE, CENPF, CENPK, CENPP, CHST2, CIMIP1, CNTNAP2, COL2A1, COL9A2, CPA3, CPE, CTSL, CXCL12, CXCR4, DACH2, DCC, DIAPH3, DKK2, DNAH12, EBF1, EFNA5, EGFL6, EML5, ETV5, EYA4, EYS, FCN1, FGF13, FLRT2, FSCN1, FXYD1, GAL, GHRL, GNA14, GPAT3, GPRC5A, GRIP1, GRP, H1-1, H2AC6, H4C8, HDAC9, HHIP, HLA-DPA1, HLA-DPB1, HLA-DQA1, HLA-DRB1, HPGD, IGF1, IGFBP5, IL1RAPL2, IL32, IL7R, JUNB, KCNQ5, KIT, KLRB1, LHX6, LRRTM4, LTB, LTBP1, LYVE1, MCM3, MERTK, MKI67, MPO, MYB, MYH11, MYO5A, MYOCD, NALF1, NAMPT, NCKAP5, NEGR1, NKAIN2, NKG7, NLGN1, NRG1, NRXN1, NTM, NTRK2, ODC1, OPCML, PAG1, PF4, PLPPR4, PPBP, PREX2, PRICKLE2, PRND, PRPH, PRSS57, PTPRN2, PTPRZ1, PTTG1, PTX3, RALYL, RAMP3, RELN, RGCC, RGS6, RSPH1, RSPO2, S100A12, S100A8, SAMD3, SAMD4A, SBSPON, SCGB3A2, SELENOP, SFRP1, SFRP2, SFTPC, SKAP1, SLC4A4, SMOC2, SPP1, ST8SIA6, STMN2, SYT1, TENM2, TENT5A, TESC, THBD, THBS1, TLL1, TNC, TNF, TNFAIP6, TOP2A, TPPP3, TYMS, UBE2C, UNC5B, USPL1, VWDE, WNT2, XKR4, ZFP36, ZMAT4
Column: 41556_2022_1064_MOESM4_ESM.xlsx-14_Extended_Data_Fig_3-Extended_data_Figure_3

Genes (102): ACTA2, ACTG2, ADH1B, APOE, ASPM, ASPN, BIRC5, BRIP1, C7, CCDC102B, CCL2, CCNB2, CDK1, CENPE, CENPF, CENPK, CHST2, CNTNAP2, COL11A1, COL13A1, COL14A1, COL1A2, COL2A1, COL6A6, COL9A2, COL9A3, CRABP2, CXCL14, DACH2, DCC, DHRS3, DIAPH3, EBF1, EFNB2, EGFL6, ELOVL5, EYA4, FGF10, FLRT2, FST, GNA14, GPC3, GRIP1, H1-1, HHIP, HTRA1, IGF1, IGFBP7, JUNB, KCNQ5, KRT18, KRT19, LGR6, LURAP1L, MARCHF1, MCM3, MEOX2, MKI67, MSLN, MT2A, MYH11, MYOCD, NALF1, NBL1, NKAIN2, NLGN1, NTM, OPCML, PAG1, PCNA, PDGFRB, PLIN2, PLPPR4, PREX2, PTCH1, RSPO2, S100A10, SAMD4A, SBSPON, SCX, SEMA3E, SERPINF1, SFRP1, SFRP2, SLFN12L, SNAI2, SOX6, SOX9, SPC25, SPINT2, SYT1, TAGLN, TBX4, TENM2, TNC, TOP2A, TYMS, UBE2C, WIF1, WNT2, WT1, ZFP36
Column: 41556_2022_1064_MOESM4_ESM.xlsx-15_Extended_Data_Fig_4-Unnamed_1

Paper: PMC9928586 (part 2 of 3)
